Paper: PMC8168463
Gene lists read by software from the paper's tables and supplementary files (Rummagene). Names were converted to human gene symbols, whatever the organism studied; row order is not kept.

Column: Table_1.docx-0-Genes
Caption: using ABI Plus one (Applied Biosystems, Foster City, USA); primers used were listed in **Supplementary Table 1**  Click here for additional data file
Genes (5): GAPDH, ISG15, OAS1, SOCS1, TBK1
